Source: Rummagene, which extracts columns of genes from supplementary tables. Genes are given as human symbols even where the study used another organism, and not in the table's order.

Genes (69): ABCC6 ACE ACVR1 ADAMTS17 ADAMTS2 AGGF1 ANXA2 ARHGEF7 AXIN1 B3GALT6 B3GAT3 CAPN2 CASP1 CBS CDKN2A CENPK COL11A2 COL1A1 COL1A2 COL2A1 COL3A1 COL5A1 COL5A2 COL6A1 COL6A2 COL6A3 EFEMP2 EMILIN1 EMILIN3 ENG FBN1 FN1 GATA5 GTF2H3 GTF2H4 HOXA1 IFI27 LRP1 LRP5 LTBP1 LTBP2 LTBP3 LTBP4 MAPK1 MMADHC MMP2 MTR MTRR MYH11 MYLK NOS3 NOTCH1 PDIA2 PLOD1 RET SKI SLC2A10 SMAD4 SRFBP1 ST13 TGFB2 TGFBR2 TGFBR3 TNXB TUFM UFD1 VHL ZNF398 ZPLD1
Column: diagnostics-16-00104.nxml-Table_3-Patient

Paper: PMC12785301
